Paper: PMC9262229
Source: Rummagene, which extracts columns of genes from supplementary tables. Genes are given as human symbols even where the study used another organism, and not in the table's order.

Column: pone.0270884.s004.xlsx-S4_Table-Unnamed_1
Caption: (except immunoglobulin-domain proteins and accidently missed TGFBI) was performed using the established LC-MRM-MS method (**S4**)  List of surrogate peptides for MRM method development.(XLSX)  Click here for additional data file
Genes (12): MST1, BTD, C4A, CRTAC1, TAX1BP3, GPX3, RBP4, CRP, BCHE, SAA4, SBSN, VWF

Column: pone.0270884.s002.xlsx-S2_Table-Unnamed_2
Caption: 256 plasma proteins (at least one unique peptide; at a 1% false discovery rate; **S2 Table**)  List of identified proteins from control (non-HCA, n = 9) and case (HCA, n = 9) groups.(XLSX)  Click here for additional data file
Genes (180): PRDX2, C1orf56, ITIH4, PVR, BCHE, C2, C7, FBLN1, CRP, SERPIND1, A2M, SPP2, APOH, KLKB1, CPN2, SERPINA6, CRTAC1, FCN3, SERPINF1, ORM1, APOM, PCYOX1, PROC, C6, TMSB4X, PSG2, B2M, SERPINA7, ACTB, C4BPA, SBSN, PI16, SERPINA4, PSG3, PRG2, ENPP2, MRC1, RNPEP, GSN, LUM, IGLL5, AGT, PSG9, CP, KNG1, HSP90B1, APOF, LPA, CAMP, CAPG, GAPDH, F9, C1R, FETUB, HGFAC, ORM2, GC, C1S, SHBG, C8G, NPEPPS, FGA, LCAT, PZP, APOE, APOA1, GPX3, F2, PF4, SERPING1, C1QC, C1RL, SERPINA1, HBB, SERPINA3, HRG, PPBP, LBP, VTN, ADIPOQ, FLT4, PLTP, CFH, PON1, PGLYRP2, ADAM12, CASP14, PLG, C16orf46, TTR, MASP1, FGG, APOC3, C4A, VWF, CD14, CPB2, IGFALS, CFB, S100A9, PSG4, CFHR1, GPLD1, LRG1, CLEC3B, HABP2, PROS1, C4BPB, FMN2, CLU, F13B, CPN1, HPX, NUDT9, TAX1BP3, C8B, BTD, APOL1, LGALS3BP, AQR, F12, ATAD2, PROZ, MASP2, AHSG, CD5L, PDE4DIP, APOA4, APOC1, ECM1, C1QA, GRAP2, CFP, APOD, SELENOP, TF, QSOX1, C3, CFI, RAB7A, F5, APCS, FN1, C5, C4B, ATRN, ITIH3, MST1, HBD, CFHR2, CA1, TTN, C9, ITIH1, APOA2, CETP, ITIH2, NRP1, CNDP1, FGB, ST3GAL6, APOB, C1QB, HPR, AFM, SAA1, RBP4, DNM2, TGFBI, F10, SERPINC1, PAPPA, MBL2, SERPINA10, AMBP, AZGP1, C8A, SERPINF2, HP, EFEMP1

Column: pone.0270884.s003.xlsx-S3_Table-Unnamed_2
Caption: were in general different between the non-HCA control and HCA case groups (S3 Fig; **S3 Table**)  List of plasma proteins that exhibited statistically significant differences in a pairwise comparison of HCA vs. non-HCA in women with PPROM, using label-free quantitative analyses.(XLSX)  Click here for additional data file
Genes (13): SBSN, BTD, GPX3, BCHE, MST1, SAA4, C4A, RBP4, CRP, TAX1BP3, TGFBI, VWF, CRTAC1
